Paper: PMC5855616
Gene lists read by software from the paper's tables and supplementary files (Rummagene). Names were converted to human gene symbols, whatever the organism studied; row order is not kept.

Column: ijms-19-00394.nxml--Molecular_Genetic_Evaluation
Caption: or NRAS mutations, although a few examples with NRAS mutations have been documented [5,43] (**Table 1**)  Summary of molecular/genetic findings in canine and human mucosal melanomaNRASCell linesTumorBRAFCDKN2A/p16p-ERKGNAQGNA11KITMYCNF1p53PDGFRPTENp-AKT
Genes (9): BRAF, GNA11, GNAQ, KIT, MYC, NF1, NRAS, PDGFRB, PTEN
